Paper: PMC6994839
Source: Rummagene, which extracts columns of genes from supplementary tables. Genes are given as human symbols even where the study used another organism, and not in the table's order.

Column: ji1901184.nxml--Flow_Panel_2
Caption: × g for 5 min, and stained with panel 1 and 2 (Tables I, **II**)  Flow cytometry mAb panel 2Spec.CD3CD4CD8CD44CD62LCD103CD69CD49b
Genes (6): CD69, CD8A, CD44, CD4, SELL, ITGAE
